Paper: PMC3320045
Gene lists read by software from the paper's tables and supplementary files (Rummagene). Names were converted to human gene symbols, whatever the organism studied; row order is not kept.

Column: v1.xml-Table_3-Performance_Candidate_Genes
Genes (8): ARL2BP ATRNL1 HBZ HINT1 MSRB3 MYH9 PTPRN2 SLC2A9
